Paper: PMC7906369
Gene lists read by software from the paper's tables and supplementary files (Rummagene). Names were converted to human gene symbols, whatever the organism studied; row order is not kept.

Column: pone.0241821.s006.xlsx-file1-Unnamed_4; pone.0241821.s003.xlsx-file1-Unnamed_4
Caption: (XLSX)  Click here for additional data file
Genes (6): ACTB BCL2L11 GAPDH HPRT1 PPIA YWHAZ

Column: pone.0241821.s006.xlsx-file2-Unnamed_4; pone.0241821.s003.xlsx-file2-Unnamed_4
Caption: (XLSX)  Click here for additional data file
Genes (5): RPLP0 RPS18 TBP TFRC UBC
